Source: Rummagene, which extracts columns of genes from supplementary tables. Genes are given as human symbols even where the study used another organism, and not in the table's order.

Genes (7): CAV3 EMD AKAP10 ANK2 LMNA PPP1R9B MYH6
Column: fphys-09-01686.nxml--Gene
Caption: dysfunctions of key components in the coupled clock systems including HCN4 channel, potassium channel (KCNQ**1**)  SAN pacemaking abnormalities linked to mutations in scaffolding proteins and associated remodeling of the coupled-clock pacemaking systemAKAP10ANK2CAV3EMDLMNAMYH6POPDC1.2PPP1R9B

Paper: PMC6277479
